Source: Rummagene, which extracts columns of genes from supplementary tables. Genes are given as human symbols even where the study used another organism, and not in the table's order.

Genes (18): CDK9 TEX14 TEC MAPK3 ATR SRC FRK SYK NPR1 CSK PIM1 CDK7 JAK2 HIPK1 MAPK8 ZAP70 NEK4 PRKG1
Column: 41598_2022_Article_26008.nxml--Unnamed_16
Caption: biomarkers for predicting tumor immunotherapy and are crucial in directing the systemic treatment of tumors3**2**  FAT1 protein phosphorylationHuman Kinase Full NameMAPK8HIPK1CDK7CK2a1CSKSYKATRSRCp38dCDK9ANPaCK2a2NEK4PIM1SgK307TECPKG1ZC2ERK1JAK2CaMK2dPKCeErbB2FRKZAP70

Genes (18): FRK GSK3A TEC CDK7 SYK CDK10 MAPKAPK3 PIM1 AXL FGFR1 ATR MAPKAPK2 CSK BLK GSK3B NEK10 BTK MAPK3
Column: 41598_2022_26008_MOESM7_ESM.docx-0-P-site_Match_Sequence_15; 41598_2022_26008_MOESM7_ESM.docx-0-Protein_Kinase_Match_Top_1
Caption: scoring predicted 45 sites most likely to be phosphorylated, and the protein kinases (Table **S1**)  Supplementary Tables

Paper: PMC9751142
